Paper: PMC6403225
Source: Rummagene, which extracts columns of genes from supplementary tables. Genes are given as human symbols even where the study used another organism, and not in the table's order.

Column: 41598_2019_40305_MOESM1_ESM.docx-0-Unnamed_0
Caption: (CXCR) type 4 (CXCR4))-positive cells was temporally increased during the definitive endoderm differentiation (Fig. **S1**)  Supplemental file
Genes (13): FGF7 AFP FGFR2 FGF2 FGFR4 GAPDH SOX17 FGF1 FGF10 KRT7 FGF4 FGFR1 FGFR3
